Paper: PMC4051124 (part 2 of 2)
Gene lists read by software from the paper's tables and supplementary files (Rummagene). Names were converted to human gene symbols, whatever the organism studied; row order is not kept.

Column: 1471-2164-15-256-S1.XLSX-WES_HSE-TICAM1_1-Target
Caption: of the HGCS to prioritize candidate genes in high-throughput data, using WES data for **1**  Additional file 1: Table S1HGCS-prioritized genes for the first HSE patient for whom TICAM1 (TRIF) was the experimentally validated disease-causing gene. This table shows all filtered gene variants identified by WES for the patient, ranked according to their HGC-predicted biological proximity to TLR3. The true HSE-causing gene, TICAM1 (TRIF), in this patient was ranked 1st  Click here for file
Genes (279): MRI1 NTN3 TMX3 UQCRC1 ANGEL1 CRTAC1 ASTL STAB2 ZNF83 EDC4 ACAD9 TTBK1 KMT2A PALS1 DSP GRIN3A ACY1 UBQLN3 PDCD11 HMCN1 ADGRL2 H1-6 PROM2 ATP8B2 FOXP1 ERBB2 DLC1 PTBP1 SIRT4 RHBDD3 FLRT1 OCA2 SHC1 DICER1 USP29 PRAMEF12 INAVA ITGAD LILRB2 URGCP ZNF257 NXNL1 CYP3A43 RABIF PARP11 DDX10 CLEC16A ARMC3 SEC31B ATP6V1A CASP12 PTPRH THSD7A NLRP3 RAG1 NR1D1 FBXO41 TGS1 CPD ZNF669 ERCC2 SIGLEC12 DUSP15 SYT11 OR14I1 CCDC183 SLC29A1 RC3H2 SLC49A3 ERCC6 VDR UHRF1 HYOU1 UQCC6 CENPU MMS22L ACACA DAPK2 GOLGA3 DIO3 SERPINA10 CLCF1 HERC6 LAMC1 APOBR GPX7 SUSD3 GPM6B LRP1B VWA2 NEB PER2 NAALAD2 SRPX2 ITLN2 GDA ZFP28 TAS2R20 TGFBRAP1 CHRM5 B3GALNT2 P2RY11 IMPACT TRIM36 DDX27 ZNF143 CHST15 HCFC1 SPAG5 TRIM41 KRT10 CFAP61 FILIP1L H1-7 TM9SF1 TSSK2 NUDT13 WDR19 TBL3 LAMP2 UBAP2 CEL MAP1A SMG6 CACNA1C IDS KAT2A MAP2 FGD6 CAMTA2 MYH8 PPP2R2B HECTD4 PNRC1 KIAA0319L NSDHL DAB2 RNF17 PCSK4 IYD RNF180 HLA-B SMOC1 CMYA5 SUGCT TAOK1 SRRM4 MIEF1 BCOR RAD54L AIPL1 ADAMTS4 ADAM30 OR10G8 NDUFA12 ZNF383 DEFB114 TICAM1 NDST3 ZCCHC8 CRTAM KRT38 COL14A1 ITGA11 OTOA UNC45B TTC28 ANXA6 CLCN1 ZNF264 PSMD2 CECR2 LCE3C AP1S1 TMEM132C ACER2 PLTP NDUFB1 ENAM EPHB4 GTPBP10 GXYLT1 CCDC88B MCTP1 HINT2 ZC3H4 COL12A1 TM9SF2 TSHZ1 MAMDC2 RBL1 INSL4 SULT1C3 SALL1 COL5A3 DNAI4 SLC26A4 KANK1 PIGM NOD2 CDH8 SPATA13 PIK3C2G ARFGAP2 CCDC141 ANKRD27 AHNAK2 PPEF1 PRG4 FANCD2 GPRC5A TNS3 ERICH1 POLQ BTRC PRDM9 SIVA1 OBSCN IGSF5 ZNF17 SMPD1 INF2 CEP170B FAT3 PKP3 APOB FAM89A MATCAP1 ZKSCAN2 PCM1 ZNF460 RALBP1 EPG5 KIF1A TBC1D23 PAH PABPC3 MPZL2 SLC22A16 RXFP1 TET2 DNMT3B LCE2B FAM217B SLC26A6 RIPOR3 PLEKHG4B AVPR1B SULT1C2 SDR42E1 ZNF429 CERKL DLGAP2 TOP3B MED8 PML CELA3A KRTAP1-5 PRRC2A KIF5B GIMAP8 TOP1 CAPRIN2 TPSB2 ENAH DLL3 MUC6 MUC16 TMEM52 RCN3 LRRK1 MUC4 AAAS HEXA ENO3 MYO7B DDX59 COL5A2 TFE3

Column: 1471-2164-15-256-S8.XLSX-WES_MSMD-IFNGR2_1-Target
Caption: Table S1-S7 [14], Mendelian susceptibility to mycobacterial disease (MSMD, core gene IFNG, Additional files **8**)  Additional file 8: Table S8HGCS-prioritized genes from the first MSMD patient for whom IFNGR2 was the experimentally validated disease-causing gene. This table shows all filtered gene variants identified by WES for the patient, ranked according to their HGC-predicted biological proximity to IFNG. The true MSMD-causing gene, IFNGR2, was ranked 1st  Click here for file
Genes (246): LAMC3 OR8H2 CLPX GPR37 TMF1 STPG1 OLFML2A TRIOBP SENP7 CRYBG3 GABRA4 CCDC146 RBMX OR13C5 PHLDB2 PC IP6K3 ATIC HGD NOD1 ZNF239 GON4L WDR90 COL15A1 MET ASCC3 CUBN SLC25A3 STAB2 ARHGEF15 RUSC2 OTOP2 TRIP10 SPOP BIRC2 KEL GPR137B ABCA8 TM7SF3 SLC25A17 ITGA2 CEP72 TRAF7 KMT5A CCDC158 KIFC2 MRPS22 RIMOC1 CYP20A1 PANK4 ALMS1 KIFC1 NUP205 LDHA POLA1 CYP1A2 NEU4 IFNGR2 DDX3Y TAX1BP1 KCNQ3 COL6A3 MAPK15 RPH3A PRR11 NFKBIZ SLC22A16 COPB1 GAB2 LRRC28 AKAP11 PIGL PRDM5 TICAM1 SAMSN1 STON2 SLC7A11 SLC4A2 ASIC4 SGSM2 MUC7 MMP9 TMC2 ZXDC DSG4 ADAMTS3 EZR TSC1 INCENP P3H1 LRRC49 RBPJ FA2H PAN2 ZDHHC5 DOK4 CORO2A MARVELD2 BSCL2 HBS1L ZNF804B PATZ1 SLC30A7 ZNF287 ITGA4 ZBTB39 SLC30A5 TRIM66 DHX37 VEZF1 OR3A2 ZNF467 COL12A1 PPL TG S100A7 KLRC1 CARF ZNF382 APC2 ZNF354A SEMA3C PXK UBA3 DBT TTK AFAP1L2 CHI3L1 ZNF510 NRDC PZP BARD1 CSN3 LDLRAD3 IFT172 CFB CDC27 BPIFB3 ARHGAP25 DNAH12 ORC4 PREP RBM23 TMLHE PCMTD2 GAS2L3 KRT8 RNF213 DMP1 P4HA3 SLC26A3 HDAC11 SIGLEC5 RNF8 TINAG NPR1 TNS1 RBM34 LAMB1 FLII FBXO44 ZNF142 EIF4G1 PHLDA2 TSHZ2 MYO1D APBA3 USP15 TBC1D1 EPHA7 DCST2 AKAP9 ASCC2 SCN3A C16orf78 POGLUT1 ELP5 ARAP3 SCN10A OR5B12 FANCA ABCA6 MSRB2 ACCS GLCE PDE4DIP RC3H1 ATXN7 KCTD19 SYNE1 ARPC1B INSRR ZNF446 KIF4B VLDLR ATAD2 GRM6 KIAA1586 MAN1A1 DUSP16 IL36R ZMYND10 TAF2 BPIFB6 EFNB1 SRPK2 PPP1R9A TMX3 TMEM37 ASPN ZMYND8 ADAMTS18 UTP14C KCNJ12 SCN11A EPS15L1 ZNF717 MICAL2 ELN TDRD7 CNGA3 TTLL2 SEC22C TRIM40 ZNF229 BICD2 CYP4B1 DARS1 PLXNB1 DNAI1 UFSP1 ZNF71 VIPR2 RNF130 FLT3 DDR2 FAM135B JAG2 CCL7 C19orf18 ZNF280D KIF2B CAV2 ZKSCAN4 TMEM177 CNNM3

Column: 1471-2164-15-256-S12.XLSX-WES_MSMD-IL12RB1_1-Target
Caption: susceptibility to mycobacterial disease (MSMD, core gene IFNG, Additional files 8, 9, 10, 11, **12**)  Additional file 12: Table S12HGCS-prioritized genes from the first MSMD patient for whom IL12RB1 was the experimentally validated disease-causing gene. This table shows all filtered gene variants identified by WES for the patient, ranked according to their HGC-predicted biological proximity to IFNG. The true MSMD-causing gene, IL12RB1, was ranked 1st  Click here for file
Genes (235): MTMR9 LRRC2 APLP2 PLD2 MBLAC2 OAS2 BAZ2B LRP11 SLC4A7 PASK MYO15A CDC27 PTK7 ZNF101 GDAP2 PLA2G4C PTCD2 C18orf32 DDX18 DENND1A SSH3 CELSR2 SYNE2 HAVCR2 ULK1 ICAM1 ATM PKP2 PHLPP2 PRRC2A OR2T1 PCDH10 KRT71 CENPO LIFR GPR87 PLOD2 TRIM41 STAB2 FRMPD2 RSRP1 RPL4 MMS22L STS COLGALT1 PALMD TJP3 IL12RB1 SFXN5 ARNT2 ATP10B PDE6C DUS3L TDRD7 NSUN6 MTMR12 PHKA1 TLN2 HECTD3 PDGFRL CPA5 SRI ESYT3 SGO2 PON1 ANKMY2 TAS2R41 ARHGAP10 USP22 ZNF804B ENTPD8 DLGAP4 IFIH1 LMNTD1 COL6A3 COL1A2 ASH1L PUS7L VPS4B CLCNKA TRIM56 GRXCR1 PACSIN2 ZNF521 VCPKMT SMYD4 SLC5A12 TMEM126B SQSTM1 MCM2 HMCN1 KCNH7 FCGR2A TMTC4 OR5AS1 SNX30 EPYC IL16 SLC30A3 CNNM3 IL17RA ANKRD27 HNRNPC GOLGA2 ZNF318 DDX60 XPO6 CATSPERT FAM111B ALDH1A2 KAT2B ZNF532 CENPP STYXL1 STAC2 MAGI2 SCAMP3 FAM184A TSPOAP1 ZNF365 CHRNB4 LRIG1 CTSO PTPRJ OR6K3 PIK3CB OR8D1 PMS1 FAM53A CFH ATP10A UTP6 HSF5 NCBP3 RAI14 HAUS6 PDE6A PTPN21 GLIPR1L2 FCRL5 SV2C PEAR1 PEPD RHBDF1 PSMB10 PRDM15 PAK3 SERPINA10 OLFML2B KDM4B LIAT1 CAPN9 KIFAP3 TBC1D7 CHMP5 UBE4B KRTAP13-4 CASKIN1 POGLUT1 UBA6 SLC2A10 DYNC1LI1 RPAIN CTTNBP2 TSKS INTS8 LRRFIP2 LYPD6 ZNF814 CCDC91 CEACAM19 CCDC142 PRPF31 THEMIS2 CYP2C8 KRT35 DCHS2 OR4L1 AKR1C1 DPY19L4 ASB1 F5 ZNF605 BCL2L1 NARS1 ZNF670 GOLGB1 KIAA0319 DNAH9 PPEF2 SLC22A8 LRRC27 LOXL3 TTC23 CMA1 CRYBG3 MCF2L CNTN6 ADAMTS9 EIF4A1 MSRB3 SVIL ZNF154 FLII SMYD2 FAM114A1 EFCAB5 ADGRF1 OR5T2 COMMD2 ERCC1 AKAP6 MYH4 NOTCH1 PKP3 TLDC2 PIWIL3 LRMDA OR52W1 PMFBP1 SLAIN1 WNT9A TENM1 SRSF11 ZC3H18 ZNF385A PRR27 ELFN2 OR51F2 EPB41L5 PARP4 AKAP13 HEATR1 PSD DUOX1

Column: 1471-2164-15-256-S11.XLSX-WES_MSMD-STAT1-Target
Caption: Mendelian susceptibility to mycobacterial disease (MSMD, core gene IFNG, Additional files 8, 9, 10, **11**)  Additional file 11: Table S11HGCS-prioritized genes from an MSMD patient for whom STAT1 was the experimentally validated disease-causing gene. This table shows all filtered gene variants identified by WES for the patient, ranked according to their HGC-predicted biological proximity to IFNG. The true MSMD-causing gene, STAT1, was ranked 1st  Click here for file
Genes (255): LYAR XCR1 PLSCR4 TBX5 NPAS2 CRY1 IPO13 SRA1 PREX2 KDM4E RPN2 NID2 MAGEA4 CKAP2 MPEG1 ACBD6 USP35 TCFL5 RAPGEF4 TSSK3 KCND1 TET1 GABRP SAMD15 ZAR1 EFCAB13 BEND6 ZNF808 ARHGEF10L SLC22A9 CRY2 AGAP1 IST1 STOML1 OR5P2 SYNE1 P2RX5 NUP43 TENM1 COL19A1 IGSF22 GAS2L3 OR8J3 OR4Q3 SPAG1 ABLIM3 AIRE ELAPOR2 UTRN CFP PCK2 DBF4B TAF1L SRRM2 ANKRD29 SFSWAP HUS1B DDI2 LAMA2 SPIB KAT2B CAMSAP2 CFAP20DC DNAH7 SLC5A11 OR13C8 RRH RYR1 TMEM82 RITA1 RAB28 BPIFA3 SLC6A13 TP53BP2 PDE11A EPB41L4A DPAGT1 KIF20A RHBDL2 TBC1D17 LRRC23 C2orf42 AHNAK PPT2 MFSD6 KPRP IFT38 CEMIP SEMA3F ST3GAL4 SEC24B SLC25A36 POSTN EIF5B HIC2 ZFP69B SPAG17 STEAP2 DDX43 RINT1 GNL3L FILIP1 TLCD5 CNGA3 POFUT3 NCAM2 RANBP3L MMEL1 KRT23 DMRTB1 GPR85 RASSF6 ARHGAP21 STIP1 HYDIN NDNF EFCAB14 ACIN1 DNAAF9 OTOF ATP8B4 SIGLEC9 TTLL2 OSMR ARHGEF18 IFIT1 SLC30A9 MBNL1 KIAA1586 DNAI2 VTCN1 L3MBTL4 SLC19A3 ELMO2 TMPRSS11B FLT3 CADM4 SERPINB8 TEX15 CTPS1 ESCO2 PARD3 WNK1 SI IGDCC4 ZSCAN20 NEFH POGK CATSPERB CA1 CD101 MRPS21 RNF139 UGT1A3 SARDH GALNT18 TRPM8 LMBR1L TBCK NELL2 CDH19 HSD3B2 CCDC88B RHOBTB1 OR6X1 BACH1 ART5 MCM6 PI15 TAP2 GSAP OR51B5 TMEM115 ASCC3 MUC7 IKBIP CHIA TMEM37 TEDDM1 MKI67 EPHB3 CST9L IL18R1 TMEM141 ILRUN OR2F2 TRAT1 DLGAP4 ROS1 MAP7 ARHGAP20 CYP4F12 SCNN1B XRCC3 NLRP2 NDUFV3 F11R SACS PLEKHG4 VPS72 SLC46A2 SPAST AFAP1 MICA ANKMY2 RDH13 KBTBD7 CCDC66 CFAP58 RWDD2B NARS2 LGALS8 PLEKHG1 HLA-B ABCA9 SPP2 GLB1L2 OR4D9 ADGRF1 HSD17B8 NUMA1 C1orf146 STAT1 ZNF84 NUP88 EMC1 DTL DEK SALL1 PXMP2 PSD2 KIRREL1 NTS PKD1L1 COL5A1 LIMCH1 STYXL1 JAZF1 ATP5MF-PTCD1 SRRD CYP4A11 KMT2C RNF26 BUB1 ZNF320 GJA10 FBXO15 THY1 NPAP1 PIK3C2A SCMH1 CASP7 VPS13B OR6Q1 ADAD1

Column: 1471-2164-15-256-S5.XLSX-WES_HSE-TRAF3-Target
Caption: from herpes simplex encephalitis (HSE, core gene TLR3, Additional files 1, 2, 3, 4, **5**)  Additional file 5: Table S5HGCS-prioritized genes from an HSE patient for whom TRAF3 was the experimentally validated disease-causing gene. This table shows all filtered gene variants identified by WES for the patient, ranked according to their HGC-predicted biological proximity to TLR3. The true HSE-causing gene, TRAF3, was ranked 1st  Click here for file
Genes (283): NIT2 ABCB5 PYROXD1 VSTM2B RAB40B FAM20A FOXO4 FLNC UTP20 TTN FGFBP1 CDH23 RBCK1 LARGE2 ZBTB41 LMAN1L ABHD14A PATJ POLR3C PLET1 SKIC2 CEP290 HIPK3 ABCC8 GPR15 CD5 ITGB6 ZNF628 MCFD2 FOXQ1 FBXO30 HEYL OR7A5 ZNF510 CLEC12A MUC22 ATP13A4 JCAD IRF4 APIP NOL7 THRSP CLIP3 PGBD1 METTL21C STARD4 ZNF383 OR4C3 ZNF780A NR2C2 TIMM50 ARMCX3 FAM167A KCNQ4 KLF8 HOMEZ AKAP11 CFAP92 KIAA1671 KANK2 SAMD3 HS1BP3 LRBA HTR1D PLXNA1 UQCC6 MBTPS1 KMT2C NDNF SZT2 SUZ12 TLE6 F8 DUSP12 CCNQ FMR1NB COLGALT2 OCM EVC2 ATP13A2 FN1 HAVCR1 KCNA6 MYCBP2 EIF2AK3 ZNF77 FBRSL1 ANO5 CREG2 CATSPER1 JMJD4 LRRC2 RNF180 IQCE TFDP3 CD3E RNF7 SPATC1 DST H4C11 PHF23 OAZ1 CREB3L3 CRY2 CRELD1 SHPRH ASCC3 TMEM132B LRFN2 MYO10 HOXD13 PRR11 ZC3H4 DDX28 ZC3H11D KIDINS220 MUC6 CHAF1A MUC2 INVS LIFR MAP4 SFRP4 PLEKHN1 RASGRP2 BPTF SLC26A6 VPS13B KRT32 ITIH1 GAPDHS AFAP1L2 LIPJ CRISP3 CCM2L LAMB3 NEDD4L SNTG2 ZDHHC4 NFATC4 NSDHL DNAI3 LAMB2 CAPN5 HELZ2 PAPLN NEFL TSSK2 C5orf22 CRYAB SUN1 BRWD1 VSIG10L METTL9 NACAD INTS7 NEK11 ADRA2C MON1A LRRC30 RAB11FIP5 AFG3L2 DCP2 CEP15 DRC5 KRT85 SBF2 RHOXF1 THBS3 BDH1 MRGPRE RIC1 MAPKAPK3 TEKT4 BCL6B TTC34 ZNF474 ACD NSD1 TXNIP SASH1 KPNA4 MEGF6 DNAH14 KCNK5 H2AC7 IPO5 KIR3DL2 MDN1 PPP4R4 MPEG1 OR4C15 PLK5 NALCN GLI1 PTPRG VILL PKHD1L1 XKR6 TMC5 ZBTB9 TCOF1 OR13C4 COQ4 UNC13A SPRY1 TOP3A RYR2 ARHGAP8 DOCK9 SART1 PTPRS RFX6 GEMIN5 KLK8 CYP1B1 AHNAK ESPNL FOXK2 TTC3 MST1R PCARE TESK1 ENC1 GRIN2D CROT LRTM3 LEO1 NCOA4 SLC36A4 TM9SF2 TBCD SCIN PGLS SPON1 PKP4 SUSD1 RAD18 HDC VWA5B1 SIRT6 LEMD3 RCHY1 PDIA3 PPM1J CATSPERT HSD17B2 ANKUB1 NSUN2 C22orf31 TP53BP1 GCAT EPHA5 TUT1 HNRNPUL2 PLS1 POGZ CKAP4 PPIC ABCA3 SH3TC1 FYCO1 COL14A1 FLT4 TRMT1 IL26 DEPDC5 ARAP3 RERE COL5A2 TRAF3 CDC42BPG TRIM65 VSIR AGRN NR2C2AP CAVIN4 ITPRIP TSPOAP1 SDK1 SI HIP1R MTUS2

Column: 1471-2164-15-256-S7.XLSX-WES_HSE-UNC93B1_2-Target
Caption: encephalitis (HSE, core gene TLR3, Additional files 1, 2, 3, 4, 5, 6 and **7**)  Additional file 7: Table S7HGCS-prioritized genes for the second HSE patient for whom UNC93B1 was the experimentally validated disease-causing gene. This table shows all filtered gene variants identified by WES for the patient, ranked according to HGC-predicted biological proximity to TLR3. The true HSE-causing gene, UNC93B1, was ranked 1st  Click here for file
Genes (313): ZKSCAN8 COL2A1 DOP1A ZNF469 ZNF154 SP1 TRAM2 ACO2 ULK4 MAGEC1 PRKCB ROBO2 LPIN3 RBM42 DYM HS3ST6 KIAA1549 KLHL23 BTN3A3 MAP3K15 KIAA1210 RNF133 STAB2 VCPIP1 KCNC3 DNAJC14 GARIN3 INVS SF3B2 ATM PPIG OPN3 HIF3A CUBN MOS ATP7B TTLL5 ZNF549 BTBD8 FBXL6 MYO1A STARD9 NOTCH2 TASOR2 BRD7 MUC16 COL4A6 CIZ1 KDM6A NINL CACNA2D4 WNT10B PDE4A ATP7A CD163L1 MARK1 C1QTNF7 OGFR G2E3 FBN2 USPL1 CNTRL SHOC1 IRF1 CACNB2 SORL1 SEMA3F SYNM OR1Q1 TMEM67 TGS1 ZMYM2 PCSK2 P2RX6 CORO7 TMPRSS4 UHMK1 EFCC1 NUDT13 RIC1 XKR6 RTEL1 ABRA PLCB3 CHMP1A ITGA1 SPEG TNKS2 MIA3 KRT84 CILP PCDH10 HECW2 CMYA5 P2RY11 ASB3 ZNF142 CATSPERT PCDHB10 MAPK7 SLC43A1 PRKACB COL14A1 SLC35A2 HBEGF ZZEF1 CECR2 PRDX6 CFTR ARHGAP22 ZFYVE26 ELP1 APC2 SLC9A7 WDFY4 NIFK EFNB3 DOCK6 PKD1L3 FERMT3 PIEZO1 LRRTM3 CRTC1 CRHR2 CNGB1 VPS45 ANKS1B TTN ACAN TENM3 VMA12 CRYZ RS1 OR10P1 RP1L1 GCH1 PPP1R36 OPHN1 NCOA6 FCRLB RFX1 GBP2 FCRLA CDT1 VWA5B1 ZNF35 ANGPT4 USP14 SHANK2 EPG5 TNS2 CTBS FAM20C FNDC1 CEL CDH23 NPTX1 DMWD FAM161B MGA DDX60 CLIC6 CACNA1S RYR3 NHSL1 PECR EPB41 NBEAL2 ABCC2 EPHX1 NLRP2 ATP4A RBL2 PSD4 RHEX FGF13 UTP18 TRIP11 CHRNA7 FCN3 ACP2 PCDHGA9 ADAMTSL3 TLDC2 LTN1 ZIC3 MPDZ PTPRT PRAG1 MCM3 TEKT1 AQP5 P2RY2 POLQ NPAS2 PCDH1 BDKRB1 LARS2 PTGS1 RGS14 CCDC191 FASTKD1 CTRL ABTB1 ZNF318 NEIL3 BCR ZNF532 GSN IL12RB2 DNAH9 UNC93B1 LPIN2 PDE10A MUC5B GAS2L1 SUPT6H POLD2 VPS13C AARS1 WWC1 AKAP6 CCDC83 TNRC18 PCNT SRCAP GAPDH HSPA4L PPP1R13L LRP1B CLCA2 RBM33 FREM1 CHD2 FICD NUP85 PTGER3 FAM186B ZMYND10 FHL2 SEMA5A AXL GJA3 RRP12 NEFL MAP1A MICAL2 TTC23 PLSCR4 RPTN FZD1 TNK2 OR10G8 NFXL1 TMC8 HOXA2 SLC14A2 GREB1L VRTN ADGRG4 LRRCC1 CLSTN2 SBF1 GRIP2 C1orf87 DAB2IP KATNIP ARL13A CAPZA1 RPS6KC1 CDCP1 C10orf71 MDN1 PPL VAPB SLC35G1 SEZ6L2 A1BG BIRC6 ZFTA GRIK1 AP3B1 PPP1R3B APBB2 FAM161A SERPINB3 GPR78 SPTA1 MED15 HEATR5A MRPS10 NECTIN4 FYTTD1 SYNDIG1L FZD5 FGD6 KLF1 SLF1 COQ9 SPTB SERPINB11 TRABD2B MISP ZNF292 VEPH1 GCN1 CEP72 MEAK7 DCDC2B MAGI1 PRDM16 RFC1 ACHE

Column: 1471-2164-15-256-S10.XLSX-WES_MSMD-ISG15-Target
Caption: [14], Mendelian susceptibility to mycobacterial disease (MSMD, core gene IFNG, Additional files 8, 9, **10**)  Additional file 10: Table S10HGCS-prioritized genes from an MSMD patient for whom ISG15 was the experimentally validated disease-causing gene. This table shows all filtered gene variants identified by WES for the patient, ranked according to their HGC-predicted biological proximity to IFNG. The true MSMD-causing gene, ISG15, was ranked 2nd  Click here for file
Genes (298): NHSL2 SH3TC1 HTR5A ZNF717 KIF3B PAPOLG STPG2 IL31RA MYCBP2 CFHR2 SPEG FKBP14 EP400 KRT2 PDGFRA MFAP3L OR6C4 CAMK1D MET SLC20A1 CHST12 RXFP2 MOCS1 HLA-A SLC6A2 TRAPPC2L ADAMTS3 DHX16 OR5J2 AKNAD1 ANKRD11 SACS ZBTB8A PRKD2 DOCK8 ESYT1 OR2J3 DAOA HARBI1 EXOSC2 ROM1 MAB21L1 BST1 INPP5K PPP2R3A XKR9 CST9L RETSAT LAMA3 GH2 C1S TDP2 OR5D18 CPA3 WRN COL19A1 BLTP1 DDT RFC1 ADAMTSL3 CHRNB1 ZNF354B SERPINA3 SYNE2 MYH2 MINPP1 MPP3 TYR GOLGA5 TMPRSS9 CTTNBP2 CYP7A1 GLYATL1 LDLRAP1 ASPN USP37 PRRX1 IRS4 GGT5 CRBN XRN2 RCAN1 GPR179 GPT SLIT1 KLHL24 NAA35 CEP250 KRTAP24-1 RTTN ISG15 CGREF1 STARD5 STOX1 GLIPR1L2 ZNF790 KANSL1L MYO15A SERPINI2 LOXL1 DNAH7 RXRG EXOC8 TMPRSS11A SLC6A18 VPS13C KMT5A GALNT17 FAM151A CIROZ MAP4 ADAM21 CLPB NLRP10 AHCTF1 SIPA1L2 LHX1 TYK2 KIF20B RAD17 TRAF2 SRRM2 ACAD11 DCAF6 REST MAGEA11 ZNF184 TASOR FANK1 HYDIN WDR76 CFTR PNPLA4 UGGT1 ETFDH PNPLA7 ERLIN2 ST7L WNT6 TMPRSS3 PIP4K2A UPRT SCN3A THAP8 AMER3 CFAP44 ACSL1 GOLGA4 IPO7 DNMT3B ZNF354A APOB DSCAML1 FCHO1 PYGO1 TRIM39 C1QL4 UBN2 PPP2R2B GPR142 CSPG4 PTPRU ZFHX3 PDHA2 EIF3B CABYR SHC4 ZNF462 PCDHA13 HS6ST3 HELZ MAP1B CYP1A1 KIF21A CRB2 CBX3 DDX41 LMNB2 DDX3X XYLT2 SPATA31E1 MYBPC1 NEK5 NCOR1 NLRP13 SLC25A36 FCGR2A MYH4 NDUFA9 CDC27 SLC5A9 PANX3 ADAMTS12 BRCA2 FAM91A1 ZNF519 DDX23 MYH7 ALPK2 DNAJC28 IL17RC SERPINB5 ACOT11 PTPRC GPR26 LAMA2 CATSPER2 FAM9A BRD3 CCDC198 DHX57 TNFSF10 PGAP1 HAUS7 CHLSN CDH17 TEX30 ZNF646 ANKS1A AOC2 CNBD2 AWAT1 HUWE1 ANLN PAMR1 ZNF532 DEFB129 TRIP11 SLF1 CEP57 SYMPK ERAP1 STAB1 ANO5 TLN2 SALL4 EPG5 GLIPR1L1 COL5A1 COLEC10 SIX4 DKK1 IFT172 NIF3L1 HIBADH TET2 CNGB3 RGS9 DMD CHDH OR9Q2 SEC24C TOP1MT EFNA4 TNFRSF9 LDLRAD4 DDR2 CCR8 NPAP1 TP53AIP1 TMEM181 PCDHB5 MYH9 MCM3AP DPT HTT SUCNR1 BEX2 STARD13 MC3R PGBD4 RNF113A SLC2A10 JAKMIP2 WASHC4 CLCC1 TMEM72 TEKT4 OR2G2 DCAF4 SERPINB13 GLMN WDR7 SPTBN1 SLC7A2 ATE1 SLC38A6 DRC4 NHLRC2 MRI1 CACNG8 OR2Z1 GATM SLC6A3 CUL4A SCARA5 OR5K3 RP1L1

Column: 1471-2164-15-256-S3.XLSX-WES_HSE-TBK1_1-Target
Caption: WES data for 16 patients who suffered from herpes simplex encephalitis (HSE, core gene TLR**3**)  Additional file 3: Table S3HGCS-prioritized genes for the first HSE patient for whom TBK1 was the experimentally validated disease-causing gene. This table shows all filtered gene variants identified by WES for the patient, ranked according to HGC-predicted biological proximity to TLR3. The true HSE-causing gene, TBK1, was ranked 1st  Click here for file
Genes (245): TDRD9 CCDC59 SFI1 ARFGAP1 DRD4 ABCA13 AKAP4 ILDR1 RADIL PKD2L1 TBK1 CELSR2 C11orf16 CCDC18 SLC5A3 BPIFA3 MYOM3 ZDHHC6 STARD3NL SCN3A MRPS34 TNFSF13 EIF2A GPR137B CA14 PLA2G4C CMYA5 EFS OR51A4 HSPA2 TAF12 NAXE GOT1 NR1I2 KCTD10 RAD50 ZNF880 CLCNKB HLA-DQA1 BAHCC1 NES SLC66A1 OR10G7 UBE2V2 ZNF33A SLC37A1 ALPK1 PTPRB CSAD FLG2 ENTREP3 BRCA2 ZNF217 PRSS55 SLC6A2 CES3 TRIM54 ADAMTS4 CWF19L1 NCAPD2 LUC7L PROSER1 ZNF502 PRRC2C GPR84 OR5D13 NRK POLR3E DRG2 OR51G1 POLE COL6A3 COL12A1 TM4SF20 RFX2 ABHD8 STARD8 MYG1 YIPF4 ACADL MPEG1 IPO8 CD2BP2 BRICD5 XPR1 ACSBG2 GZMA DUOX1 SIPA1L2 FAM151A FGF18 UGT2B17 LVRN RASSF8 ZMYM6 CLCA4 KIAA1210 KCNK16 CCDC88B LMAN1L AKAP9 LRIG2 GALP TPM4 NCAPG2 MYH7 SLC24A4 TET2 ZNF695 CELA3B DYNC2H1 CDC27 STXBP5L OR52E6 BTN3A1 KIAA0513 XDH WDR18 KLHL28 CDC42BPB KRTAP9-1 TACC2 MYOM2 ACSM2B LRRC31 MUCL3 CPNE3 FAM209A ZNF717 KIF13A MYH15 VCL IMMT KIDINS220 CNTNAP1 SNX7 ATM CYP7A1 NDUFAF6 ADGRE3 ICA1L DNAH2 SPTB KLHL25 ERMP1 MSRB1 LRFN3 FBXO48 SI CCDC66 ZBTB4 IGSF3 ATG2B PPFIBP2 PIK3C2G PCDHGA1 HIVEP3 ENPP4 ATOX1 TECTA LRRN3 ACSF3 LILRB1 PLEKHG4B CDHR3 TBXAS1 TBC1D24 BLMH AP3B1 TBX18 TSC2 OBSCN EPRS1 PCDH7 DNAH3 MEP1A PIK3CB EBLN2 MAP3K1 OSBPL3 EPHA2 NCAM1 ATP8B4 TENM2 LGR4 KMT5A ZNF599 TTN PTPRT WFS1 CDH18 ADAMTS16 PTPRJ AP1G1 LCN15 REXO1 ADCY10 TENM1 HERC2 C3orf38 PDE8B PSD2 ABCB6 RPA2 RIMBP2 DAOA ACTBL2 COL23A1 BIRC6 BSN ALDOB SEC31B SLC34A2 XK SRSF6 HCN3 MYO16 MAGEE1 ITPR1 PCM1 PLEKHH2 RARG MMP9 NAALAD2 TESMIN SEL1L ARAP2 MTSS1 PATJ KNTC1 CRYBB3 ABCB5 OR52R1 MYBPC3 PLCXD3 RHBDD1 HYDIN XRN2 NRXN3 MYO7A FAT1 ALKBH8 BCL11B MKRN2 AHNAK
